Source: Rummagene, which extracts columns of genes from supplementary tables. Genes are given as human symbols even where the study used another organism, and not in the table's order.

Genes (6): BCL2 CDK2 FOXK2 GAPDH PCNA TRPM3
Column: Table_1.DOCX-1-Gene
Caption: reagent (Invitrogen, United States), according to the manufacturer’s directions. Oligonucleotide sequences are provided in **Supplementary Table 1**  Click here for additional data file

Paper: PMC7676916
